Paper: PMC5382928
Gene lists read by software from the paper's tables and supplementary files (Rummagene). Names were converted to human gene symbols, whatever the organism studied; row order is not kept.

Column: v1.xml-Table_2-Antigenic_marker
Genes (9): PROM1, KIT, CD34, CD33, FUT4, CD14, ANPEP, NCAM1, PTPRC
